Paper: PMC12033317
Gene lists read by software from the paper's tables and supplementary files (Rummagene). Names were converted to human gene symbols, whatever the organism studied; row order is not kept.

Column: 41598_2025_87401_MOESM1_ESM.pdf-0-Unnamed_0
Genes (5): APC MLH1 MSH2 MSH6 PMS2
